Source: Rummagene, which extracts columns of genes from supplementary tables. Genes are given as human symbols even where the study used another organism, and not in the table's order.

Genes (7): ABL1 IDH1 BCL2 CD33 CD19 FLT3 IDH2
Column: cancers-16-04136.nxml-Table_6-Target

Paper: PMC11675077
